Paper: PMC8602908
Source: Rummagene, which extracts columns of genes from supplementary tables. Genes are given as human symbols even where the study used another organism, and not in the table's order.

Column: DataSheet_2.xlsx-S11-gene
Caption: Click here for additional data file
Genes (378): A2M, ACP3, ACTB, AGA, AIF1, ALOX5, AMPD3, APBB1IP, APOBEC3C, APOBEC3D, APOBEC3F, APOBEC3G, ARF6, ARHGAP9, ARRB2, ARSA, ASAH1, AXL, B2M, B4GALT1, BATF, BAX, BCL10, BCL3, BIN2, BRI3, BST2, BTK, BTN3A2, C1QA, C1QB, C1QC, C1R, C1RL, C1S, C2, C3, C3AR1, C5AR1, CAPZA1, CARD11, CASP4, CASP8, CCL2, CCL5, CCR1, CCR2, CD14, CD180, CD1D, CD27, CD300A, CD300C, CD300LB, CD300LF, CD33, CD37, CD3D, CD3E, CD3G, CD4, CD40, CD40LG, CD48, CD58, CD6, CD63, CD68, CD69, CD7, CD74, CD80, CD84, CD86, CD93, CFB, CFD, CFI, CLCF1, CLEC10A, CLEC2B, CLEC7A, CMTM6, CNPY3, CORO1A, COTL1, CPPED1, CREG1, CSF1R, CST7, CSTB, CTSB, CTSC, CTSD, CTSS, CTSW, CTSZ, CX3CR1, CXCL16, CYBA, CYBB, CYFIP1, DAPP1, DDOST, DEAF1, DNASE1L1, DOCK2, DOK3, DUSP22, EBI3, ELF1, FASLG, FCER1G, FCGR2A, FCGR3B, FCGRT, FGL2, FGR, FLOT1, FPR1, FPR3, FTH1, FTL, FUCA1, FUCA2, GAPT, GAS6, GBP2, GCA, GCH1, GLA, GLIPR1, GM2A, GMFG, GNS, GPR183, GPR65, GPR84, GPX1, GRB2, GRN, GSN, GYPC, GZMA, GZMH, H2BC12, HAMP, HCK, HCST, HEXB, HK3, HLA-DMA, HLA-DMB, HLA-DOA, HLA-DOB, HLA-DPB1, HLA-DQA1, HLA-DQB1, HLA-DRA, HLA-DRB1, HLA-DRB5, HLA-F, HLX, HPSE, ICAM1, ICAM3, IFI16, IFI30, IFI35, IFITM1, IFITM2, IFITM3, IFNGR1, IFNGR2, IGSF6, IL10, IL10RB, IL12RB1, IL16, IL18, IL2RA, IL2RG, IL32, IL4R, IL6R, INPP5D, IQGAP1, IRAG2, IRF1, IRF2, IRF5, IRF8, ISG20, ITGAL, ITGAM, ITGAX, ITGB2, ITGB7, JAK2, JAK3, KLHL6, KLRB1, LAIR1, LAT2, LCK, LCP1, LCP2, LGALS9, LGMN, LILRA2, LILRB1, LILRB3, LPXN, LST1, LTB, LTBR, LY86, LY96, LYN, LYZ, MAN2B1, MANBA, MICA, MICB, MNDA, MR1, MVP, MX2, MYO10, MYO1F, MYO1G, NBEAL2, NCF4, NCKAP1L, NEU1, NFAM1, NFKB2, NLRC4, NMI, NOD1, NOD2, NPC2, OLR1, OSM, OSTF1, PDCD1, PDCD1LG2, PECAM1, PI4K2A, PIK3AP1, PIK3CD, PIK3R6, PLAC8, PLAUR, PLCG2, PLEKHO2, PLSCR1, PML, PNMA1, POLR3H, POU2F2, PRAM1, PRDX6, PRF1, PRKCD, PRKCE, PRKCH, PROS1, PSAP, PSMB8, PSMB9, PSME2, PTGER4, PTPN2, PTPN6, PTPRC, PTPRJ, PYCARD, PYGL, QSOX1, RAB27A, RAB9B, RAC2, RAC3, RAP2B, REL, RELB, RGS1, RHOA, RHOG, RIN3, RIPK1, RIPK3, RNASE2, RNASE6, RNASET2, RNF135, RNF19B, S100A11, S100A8, S100A9, SAMHD1, SAMSN1, SARM1, SASH3, SCAMP1, SECTM1, SERPINA1, SERPINA3, SERPINB6, SERPINB9, SERPING1, SIGLEC14, SIGLEC16, SIGLEC5, SIGLEC7, SIGLEC9, SIT1, SLA, SLAMF8, SLC11A1, SLC2A5, SNAP23, SOCS3, SP100, SP110, SPN, SPTAN1, ST6GAL1, STAP1, STAT5A, STING1, STK10, STX11, SUSD2, SWAP70, TBC1D10C, TBKBP1, TCIRG1, TEC, TGFB1, TGFBR2, TIPE2, TLR1, TLR10, TLR2, TLR3, TLR5, TLR6, TLR7, TLR8, TMBIM1, TMEM179B, TMIGD2, TNFRSF10A, TNFRSF10D, TNFRSF14, TNFRSF1A, TNFRSF1B, TNFSF14, TNFSF8, TRAT1, TREM2, TREML1, TRIM14, TRIM21, TRIM22, TRIM38, TRPM2, TYROBP, UBR3, UNC13D, UNC93B1, VAMP8, VNN1, VSIG4, WAS, ZAP70

Column: DataSheet_2.xlsx-S8-B_Cells_enriched; DataSheet_2.xlsx-S8-CD4_memory_T-cells_enriched_enriched; DataSheet_2.xlsx-S8-CD8_T-cells_enriched; DataSheet_2.xlsx-S8-Macrophages_enriched; DataSheet_2.xlsx-S10-gene; and 3 more
Caption: Click here for additional data file
Genes (16): ALKBH5, FTO, IGF2BP2, IGF2BP3, METTL14, METTL16, METTL3, RBM15, VIRMA, WTAP, YTHDC1, YTHDC2, YTHDF1, YTHDF2, YTHDF3, ZC3H13

Column: DataSheet_2.xlsx-S10-immune_cells
Caption: Click here for additional data file
Genes (14): CD274, CD8A, CTLA4, CXCL10, CXCL9, GZMA, GZMB, HAVCR2, IDO1, LAG3, PDCD1, PRF1, TBX2, TNF
